Gene lists read by software from the paper's tables and supplementary files (Rummagene). Names were converted to human gene symbols, whatever the organism studied; row order is not kept.

Genes (33): MMP12, DYNLT3, TMEM87B, IGFBP7, MMP3, AKT1, FGF2, SLC16A3, BDNF, PLK3, P4HA2, MMP10, ICAM1, GDNF, CXCL3, TAF13, CCND1, PLXNA3, IGFBP2, VEGFA, MST1, TNFRSF1B, IGFBP4, ADAMTS4, TNFRSF11B, GBE1, CCL2, FGF7, BMP6, CXCL2, RAI14, UFM1, TSPAN13
Column: rbad077_supplementary_data.docx-0-Gene_symbol
Caption: an endogenous control. The qRT-PCR primer sequences used in this study are listed in **Supplementary Table S1**  Click here for additional data file

Paper: PMC10518074
